Paper: PMC12750639
Source: Rummagene, which extracts columns of genes from supplementary tables. Genes are given as human symbols even where the study used another organism, and not in the table's order.

Column: 12885_2025_15291_MOESM4_ESM.docx-0-Gene
Genes (9): BEX5, CNPY4, LRRTM3, MXRA8, SCG5, TIMP4, VGF, ZNF22, ZNF627
